Paper: PMC9270735 (part 3 of 4)
Gene lists read by software from the paper's tables and supplementary files (Rummagene). Names were converted to human gene symbols, whatever the organism studied; row order is not kept.

Column: 12935_2022_2647_MOESM8_ESM.xlsx-Sheet1-Unnamed_50
Genes (94): PLCG1, CDC6, PI4KB, NPBWR1, UGT2B17, PROS1, PRODH, DDX3Y, COX7A2L, RAB31, SESN1, LAMA2, ITGA10, ALDH3B2, IRAK4, PIK3R1, GGT6, SLIT3, TAS2R19, KLRD1, TGFB2, CAMK2G, CCL4L2, VDAC3, ODC1, ADH7, ACTC1, MAPKAPK2, C1S, CALML5, BTRC, TGFB3, NECTIN4, THBS3, FCGR2C, SGCD, TNFRSF10B, HLA-DPA1, ARAF, HSPD1, CBLC, PIK3CG, ADCY8, TUBB, DGKI, GNA11, AMHR2, IL5, RPL19, CDC20, DERL1, CCND1, PRKAA2, IRS2, PDGFD, PPARD, GSTK1, PDE6D, APC, RELA, PYCARD, CDC42, AXIN2, KIR2DL1, ABCA2, CLDN16, CD9, FZR1, UBE2N, HSD17B12, ECH1, EGFR, LAMA4, PLCG2, AQP7, TGFBR2, GLI2, IFNE, GPI, MET, CHRM2, COX6A2, GSTA2, ADCY6, CYCS, ATP5ME, DCK, GRK1, CRK, ATP6V1B2, TP53, CD8A, PIK3R5, BMP7

Column: 12935_2022_2647_MOESM8_ESM.xlsx-Sheet1-Unnamed_51
Genes (94): KRAS, SLC9A6, PRLHR, LTBP1, IFNE, PTK2B, PRKAA1, ALDH9A1, SERPINF2, NRG4, CD8A, MAOA, PLIN1, PIP5K1C, CD8B, RAB11A, SH2B2, POLR2D, NFATC3, PLCB2, ATP6V1B1, PLCG2, ALYREF, CYCS, PRKX, PIK3R2, TGFBR1, CSK, MET, CCL24, SDHA, E2F3, SGCD, RPL21, TNFRSF10C, CDK4, DNASE2B, FGF3, C3, EXOSC9, THBS2, RALGDS, CXCL8, ALDH4A1, ACTG1, PIK3R3, IDE, CD40, PRKCG, CDC20, NFKBIB, ADCY1, ADCY3, ADH6, SGCG, CLCF1, RELA, UBE4B, UQCRQ, OR51B5, YWHAZ, HRAS, PIK3R1, UGT2B17, PHOSPHO1, PTCH1, PIK3CA, TRAF6, TAB2, CBLC, HLA-DRB5, SHC1, STAT5B, PIK3CG, NFATC2, CLDN23, TGFB3, TUBB2B, PDE4D, HLA-DRB1, UGT2B10, ADCY9, AKR1C2, TGFB1, TAS2R10, TBK1, GGT7, ADCY7, IDH2, GLI3, PLA2G4E, PAK5, UGT2B15, LAMA5

Column: 12935_2022_2647_MOESM8_ESM.xlsx-Sheet1-Unnamed_52
Genes (96): RHOH, ITPR1, TOMM40, CSF2RB, UGT2B7, RPS3A, IDH1, HSP90AA1, CKMT2, MGRN1, PLCB1, BUB3, INPP5E, TAS2R31, CYP4A22, HRAS, GLI3, CRKL, RAP1A, SOCS3, STING1, FYN, PIK3R2, AKR1C1, TGFB3, PIK3CB, ACTB, LTA, GGT5, PIK3C3, PTCH1, AOX1, UGT2A1, NFKBIA, PDGFC, PDE6A, SRC, CACNA2D4, OSMR, THBS1, TRAF5, CALML3, STAT5A, GSK3B, SGCG, LCLAT1, YWHAH, ALDH3A2, CDH1, GNAI1, NLRC4, MAPK8, LAMB1, MAPK9, HLA-DPB1, PRKCB, PROC, FGF4, ADCY8, SGCA, POLR2C, PIK3CG, CCND1, SKP1, CSH1, NFATC1, HLA-DRA, IFNG, SERPINE1, AGA, MAP3K14, PRKCD, MYH3, OR10J5, ATP5F1D, SEC61A1, TPM4, UGT2B15, PLN, TRAF6, PAK5, DUSP4, TP53, CD6, LEFTY1, C1QB, NTN1, RALB, SLC18A1, EXOSC10, ATP6V1A, KLRC1, DDX39B, CD8B, SPHK2, ATP5MC3

Column: 12935_2022_2647_MOESM8_ESM.xlsx-Sheet1-Unnamed_53
Genes (90): AP3M2, MYBPC3, GNAI2, INPP5D, MSH3, ACTC1, CLDN17, RBX1, ATP6V1C1, EDC3, PIK3R1, KRAS, DHRS4, RAP1A, WNT16, DNAH1, COL1A2, LAMA4, MAPK8, BMP8B, TP53, OCRL, E2F2, SLC18A2, PLCG1, SOS2, FGF1, YWHAZ, TRAF3, ATP5MC2, ADCY6, MYH2, CYP1A1, POLR3A, CHMP4A, ALDH1A2, IL1B, PTEN, MYH7B, ALDH3A1, IFNGR1, ITPR2, BDKRB1, VWF, FBXW11, FGA, RPL10A, RAF1, CWC15, ITGA8, GALM, AMH, IL1RAP, CALM3, GSK3B, PIK3C2B, UCK1, HPGDS, PRIM1, OCLN, ATP6V1E1, FABP3, PIM1, RAPGEF3, TRADD, NPFFR2, H2AC12, UGT2B4, CSF2RA, LCK, CD44, SGCA, IL20, TCIRG1, HSPB1, PAK1, CCND1, ARAF, CCL16, PYCR2, IL12B, CALML3, KIR3DL3, TJP1, PRKCA, IL3, CHP1, CACNG5, BCL2L1, FLOT1

Column: 12935_2022_2647_MOESM8_ESM.xlsx-Sheet1-Unnamed_54
Genes (85): GPAT3, CRK, DCPS, PIK3CD, ADCY9, TRAF2, CCND2, KLRC2, L1CAM, RPS27L, ADH7, BBC3, RALA, PLCG2, ACSL5, VEGFA, MAPK10, PIK3R2, SGCB, MYH4, MAPK14, DDB2, LRRC4C, CYP3A43, PLA2G2C, IL1B, CD7, WNT16, HSP90B1, C1QA, ALDOA, ADCY7, PDCD6IP, MET, TPM3, HLA-DRB3, CDC42, MYLK, PIK3R3, PIK3C2G, COX6A1, SYK, COXFA4L2, OR2H1, GUCY1A2, PLCB3, ATP6V0C, UGT1A5, HLA-DQA1, IGSF5, ODC1, ATP6V0D2, IL6, PI4KA, RBX1, ITGA10, ZYX, CCNE2, CCNB1, CAMK4, TGFBR1, ADCY2, ITGA8, FABP5, CDKN2B, UGT2B17, SERPINE1, TGFB2, LAMA5, TAB2, PDGFC, PIK3R5, DDX23, UPB1, FGF2, GNPAT, EGFR, HCK, TP53, CACNG4, PRIM2, PIK3CA, TAAR6, ADAM10, KRAS

Column: 12935_2022_2647_MOESM8_ESM.xlsx-Sheet1-Unnamed_55
Genes (87): IBSP, IRAK2, PLK1, RASGRP1, AK5, SSX2IP, CSNK2B, CALM3, BTK, FZD2, SMAD9, BMP5, PAPOLB, GP6, NFKB2, MAPK11, SGCB, NTSR2, FABP6, PRKCE, GNPAT, CDKN1B, PXN, PAK1, IL1B, FGD1, DHRS4L2, MYH7, GSK3B, BDNF, PDGFA, PTGDS, LDLR, ARSA, TXNRD2, DLD, TH, CD5, RPS3, CACNG2, ATP5MC1, YWHAH, GSTK1, NEDD4L, ATP6V1B2, PRKCB, PEX2, CDK4, PIK3CB, PRKCA, UGT2B15, SH2B2, HLA-DQA2, IRF7, YWHAZ, CYP1A2, ACTN2, ITGA10, CACNA2D4, SEMA3C, RAP1B, CDH1, IFNB1, PLCE1, MAPK12, PPP2CB, PLCB1, YWHAG, ADIPOQ, TRAF2, CAMK2A, PIK3CG, BCL2L1, RELA, ITGB8, PRPF18, FAS, PIP4K2A, TAP2, CCND3, H3-3A, PLG, TGFB1, NF1, TUBAL3, TNF, NLRP3

Column: 12935_2022_2647_MOESM8_ESM.xlsx-Sheet1-Unnamed_56
Genes (83): CMPK1, CBLB, NLRP1, TANK, IRAK1, PIK3R3, CRKL, SRC, LEFTY2, KIR2DS4, TUBA3E, GAB2, LPCAT4, CYP1B1, IL1R1, MYH6, PIK3C2A, ITGA8, SOS2, GMPR, MAP2K2, CDC5L, GNG7, DCP1B, C1R, GNAI3, RAC2, SIAH1, PLA2G2D, SGCD, UQCRH, ICAM2, COX7A2L, PLA2G4E, PIP5K1C, ARAF, PLA2G12A, G6PC2, VTN, CTSD, CDK6, PIK3R1, CSF2RA, PPP1R12A, CTNNA2, ADCY6, RPS2, PXMP2, LAMB1, APLNR, FHIT, RAF1, DLAT, OR7G2, C2, BMP6, FGF22, CDK4, ATP6V1B1, HLA-DQB1, ADCY1, CACNG2, ARHGDIA, SOCS3, RAP1B, ACTN3, ADCY5, GIT1, CCNB1, CYP2A6, SLC25A31, PDGFB, VEGFD, FABP7, MAG, ATP5PB, EGF, RDH16, CHRM3, CYCS, YWHAE, CX3CL1, GNA11

Column: 12935_2022_2647_MOESM8_ESM.xlsx-Sheet1-Unnamed_57
Genes (79): TRAF1, IL23R, PDGFB, PTEN, UQCRFS1, MRPL13, SKIC8, NFATC2, MAP2K3, RALBP1, SGCG, ATP5F1E, TAPBP, PDE3A, IFNA5, PLA2G12A, ALDOB, BLNK, CD55, CYP2A7, NME5, PLA2G4E, SMAD7, KRAS, CDKN1A, NMUR1, CALM3, ADH6, EGLN1, PIK3R2, ATP5MC3, YWHAG, ATP6V1D, IRAK1, POLR3K, DAG1, PDGFD, PIK3CD, ADCY3, SRC, CCNE1, IRS2, CAV1, NEDD4L, ADCY7, NAIP, ATP6V1C1, VCAN, NFKB1, MYO10, PAK3, CYLD, CYCS, EPO, MYH9, NLK, FGF21, CTSB, SIAH1, SERPINC1, OR7G3, PLCB4, PTPN11, PEX26, C1QC, PPP2CA, SF3B5, TBL1Y, CXCL12, PLCB3, UGT1A9, CAMK2B, CBLC, RHOQ, CASP9, TGFB3, GNG5, ACSL5, LAMB4

Column: 12935_2022_2647_MOESM8_ESM.xlsx-Sheet1-Unnamed_58
Genes (78): HLA-DPA1, UGT2A1, ANAPC13, CNOT8, C1S, PLCG1, PDE7B, SEMA5A, RDH5, WNT5B, CD8A, RPL17, ATP6V0C, WASL, PDGFRA, FOS, EGF, TCF7L1, RRM2B, BIRC2, ROCK2, LAT, TP53, COX5A, CACNG3, G6PC2, ADIPOQ, COX8A, YWHAH, CALML5, UQCRC2, PRKAG1, IL12A, CAMK2D, PPP2R1A, KRAS, PEX3, RALGDS, PTPN11, IFNA4, MYH3, MYL9, SGCA, PIK3AP1, HLA-F, PPP1R12A, ACTN4, PIK3R3, CTNNB1, PRKCA, DNTT, ADH7, GPAT4, OR10A2, GPR83, ACSL1, XCL1, YWHAE, PRKCB, ARSB, ATP6V1A, TBXAS1, VHL, SNRNP40, ITGA6, CBL, STEAP3, MYH8, H2BC12, RASGRP4, CHUK, TNR, DDB1, ATP5MC2, PTTG2, TRADD, CTNNA1, ACAP3

Column: 12935_2022_2647_MOESM8_ESM.xlsx-Sheet1-Unnamed_59
Genes (77): E2F3, PAPOLG, PPP2R1B, ALDH1A3, TP53, SLC27A6, YES1, BAD, COX10, PEX6, PPP3CB, CREB3L3, PLCG1, CDK5R1, C3AR1, PDE5A, IFNA2, ITGA8, ARHGEF11, LTB4R2, HLA-DPB1, PLCB4, CHMP5, GABRQ, PRKAR1A, CD8B, UGT2B10, TGFB3, CCND1, MYH11, COX7C, RPL15, PLA2G4A, NFASC, PIK3R3, NFKBIA, CAMK2G, RAF1, SHC3, ACTN1, PRKCA, IL9R, DET1, SHC2, AGRP, LAMA2, CHKA, SYK, CTNNB1, ATG5, MAP3K2, CSF3, PNP, PIK3CG, PAK1, CCNB2, ACTN2, HSP90AA1, MAPK13, CYP1A2, OR10V1, CXCL2, TPM3, ARHGDIB, CXCL5, CD47, MYH2, ADCY8, PIP4K2C, CDK4, LDHA, PRKX, MOS, PRPF31, NFATC2, TCIRG1, CCNE1

Column: 12935_2022_2647_MOESM8_ESM.xlsx-Sheet1-Unnamed_60
Genes (77): ADCY9, PIK3R3, TGFB2, TAP1, ADCY2, GJA1, ICAM1, ADCY5, HLA-E, BCL2, RIGI, SMAD6, SGCB, ARAF, ORC3, UGT2B7, RNF7, MYH10, C3, MPL, TPM3, PDC, KCNMB1, HLA-DQA1, TP53, CLDN10, ERN1, PRKAR2A, G6PC1, IPPK, UQCRC1, POLD4, PLA2G4E, GNS, LAMA2, PXMP4, PRKAG1, TNF, NFATC1, FER, MAX, E2F2, ACTN4, PTEN, CXCL11, HSP90AB1, YWHAG, ATP5MC1, PLPP1, ARAP2, COX8A, PLCG2, DNM1L, PPID, HLA-DRB1, SNW1, FGR, SV2A, PLCB3, VEGFD, ADH6, PRKACA, MAP2K2, ALDH3B1, IL1B, PLG, PPP3CA, CYCS, DCC, CAMK2A, POLR1B, HMGCS2, E2F3, CDKN1B, RPL36A, MAP2K1, CCND2

Column: 12935_2022_2647_MOESM8_ESM.xlsx-Sheet1-Unnamed_61
Genes (75): CD44, ATP5PB, SPRED2, CRK, ADCY1, PGR, SDHD, MAP2K7, PGM1, YWHAE, E2F2, COX7C, G6PC1, PNPLA4, ACTN3, PIK3R1, PEX10, UGT2A1, PIN1, BMPR2, TAB1, C3AR1, GNAQ, MYL3, RPL12, NRXN1, KIR2DS3, OCLN, PLPP2, SHISA5, CCND3, MYC, BTK, BCL2L1, OR7A10, IL1R1, CACNG2, C1QB, BAIAP2, GNAI1, EHHADH, DHX15, LILRB3, UPP2, BIRC2, PRKCA, PPT2, DCC, CLDN8, DUSP10, CREB3L4, GUCY1A2, ALDH3B2, MAP2K1, MYH4, ITGA2, E2F3, AR, HBEGF, CDKN1A, IQSEC2, ADCY6, PIK3CA, CALM3, PRKAR1B, ACTN1, GJA1, GNB3, CALML3, CARD11, KCNMA1, CXCL6, HLA-DQA2, IFNA1, NLK

Column: 12935_2022_2647_MOESM8_ESM.xlsx-Sheet1-Unnamed_62
Genes (73): CFD, UBC, CAMK2B, ADCY7, ASIP, UBE2U, CYP3A43, HTR2A, RAET1G, PRKACB, PIK3CG, HSPA8, FGF9, GNAS, CALM3, HLA-DPA1, ITGB8, CCR2, IFNA5, ATP5F1E, ABCD2, CREB3L3, ADCY5, PIK3R2, DNM1, CDC42, DAG1, ATP6V1E1, RPL13, MAP2K6, SDHD, LYPLA2, CLDN2, MAPK9, PIK3CB, FHIT, UQCRHL, BDKRB2, CTPS2, HLA-DRA, PIK3R5, PTTG2, IRS1, CCNA2, PAK2, DNASE2, CTNNA3, SDHB, EGF, ARHGEF12, GPI, HLA-F, CCNB1, MYH7, IL2RA, TNNT2, OR13C5, IL6, HLA-DQB1, CACNG3, MAVS, E2F2, GDF6, ALDH1A3, AGTR1, GNB2, PIK3CA, TRAF4, RHOA, BIRC2, PIK3R3, UGT2B4, WBP11

Column: 12935_2022_2647_MOESM8_ESM.xlsx-Sheet1-Unnamed_63
Genes (72): CSF1R, CCNG1, UNC5D, IRAK3, PLA2G2C, BMPR1A, FGFR2, HNRNPU, MYH6, SOS2, RPL41, MARCKS, PRKACG, PIK3CA, CAMK2D, PIK3R3, ITGA6, KIR2DL4, PPP1R17, HSP90B1, ATP6V1B2, CCL24, UGT1A9, H2AC11, TUBA3C, GALR1, COX5A, PEX7, EREG, C3, MYL2, ATP5F1A, HLA-C, PDE1C, PIK3R1, SFN, IFNK, CACNG3, RHOA, PLA2G3, CLDN6, HLA-DPB1, TNXB, FGF8, C1QA, MAPK10, ACTB, UBE2Z, LMO7, UQCR11, PLCB4, POLR2J2, ADCY3, SDHB, SDHC, IFNA4, UGT2B17, PTPN1, SORT1, BUB1, ADCY5, PPARG, KITLG, IFNA17, CCL25, PIK3CD, ALDH3B1, MET, PIK3CB, ACTN2, OR9G4, CAMKK1

Column: 12935_2022_2647_MOESM8_ESM.xlsx-Sheet1-Unnamed_64
Genes (73): TGFB1, AGTR2, MYL9, HLA-DOA, AGPAT1, HLA-B, UGT2B15, BACE1, FGFR4, CAMK2G, ACSL5, ALDH3B2, SDHC, SOS2, ACTN3, FGF7, HLA-DQA1, BMPR1B, GNAQ, CCNE1, CSF3, CDK6, PPP3CB, C1R, PIK3CB, LAMA3, PPP1R12A, HLA-E, SHH, E2F1, GNAI3, CYSLTR1, OR10H5, ADCY2, ITGA6, FYN, MAP2K1, UBA7, RPS6KB1, IFNA21, IL6R, PRKX, PLA2G3, GNAI2, PPARD, IFNA2, PTPN11, PRKCG, CANX, CDA, CRKL, ASAH1, SRD5A2, MYH9, PIK3CD, PINK1, LYN, DHX58, SPDYA, PTPN6, UQCRQ, PKMYT1, PLA2G2C, DHDH, RPL10, SRGAP2, BCL2, NCF1, ARAF, CAMKK2, CTNNBL1, PRKACA, PIK3R2

Column: 12935_2022_2647_MOESM8_ESM.xlsx-Sheet1-Unnamed_65
Genes (70): ADCY1, GSTO2, LCP2, CCNB3, PIK3CD, PTPN6, ACSL1, NT5M, GNG4, LAMB4, COX7B, IFNLR1, CDK6, BCL2L1, MYH8, GUCY1A2, TFDP1, CREB3L2, SSTR5, ATP6V1B1, LAMA2, MYL3, VHL, CRKL, RAF1, GNA14, CDK1, PRKCG, PRKAB2, MC1R, ACVRL1, PEX13, SEMA6C, IFNA6, PRKACB, DNAH2, PRKCD, PDCD1, PLCG2, HNRNPK, HLA-DQA2, NCK2, ITGA2, CALML6, CALML3, TLR4, C1QC, ACP1, ARAP3, ATP6V1G3, OR4P4, CLDN5, IRS4, PLN, KIR2DS1, RPL39, CYP3A43, FGF6, PLCG1, RASGRF1, PRKACA, PLA2G2D, RPS6KB2, TGFBR2, HLA-DOB, GNAO1, PARD6A, TBK1, AP4E1, FGFR3

Column: 12935_2022_2647_MOESM8_ESM.xlsx-Sheet1-Unnamed_66
Genes (70): GAB1, SDC3, PAK5, IFNA7, STING1, SHC2, H3C7, PRKCH, FGF5, LPCAT2, CCDC6, TNNT2, THBS1, ESPL1, OR2C1, BCL10, HTR2C, PRKCG, ZBTB17, SSTR4, APC, APBB1, TGFBR1, GNAZ, CDK2, PEX12, MYH11, PRKAB1, PRKCB, PPP3CA, TRA2A, HLA-DQB1, SEMA6B, WNT3A, ACVR2B, CLDN1, CDC42, GNG3, MAPK9, CFI, LAMA2, ILK, SHC1, PLD1, UGT1A9, UGT2B10, UBA1, TAB1, FGFR1, GALNS, SLC25A6, BIRC2, ASAP2, PTPN1, PIK3CD, SCD5, PRKACG, KIR2DL2, DUT, POLA1, PLCG2, SOCS2, PDE1B, CCND1, ITGA1, COX7A1, RPL11, ACSL3, COX7B, ASAP3

Column: 12935_2022_2647_MOESM8_ESM.xlsx-Sheet1-Unnamed_67
Genes (72): ADCYAP1R1, PRKAR2B, EHHADH, CDK1, FGF14, DVL3, ATF4, RPL8, COX7A2, SNRNP200, PDE3A, NCOA4, CCNG2, ITGB8, HTR2B, PARD3, NRXN2, MAPK11, PLCZ1, PAK3, ACSL4, MYL2, AP4M1, ACVR2A, UBE2NL, IL4, HLA-A, MAPK10, SP1, RAPGEF1, MAPK3, CDK2, PRKCD, SRC, UGT2B7, PRKAA2, ANAPC10, CSF3R, SERPING1, PRKCA, RIPK2, NFATC2, SHC2, PLA2G2C, TNF, ATP5PF, TGFB2, PIK3CG, CACNG5, IFNW1, PLA2G2D, ACOX1, OR1F1, PRKACB, PTEN, CAMK4, IFNA8, MET, IFNA1, COX7A1, GSTO2, RAB11B, KIR2DL3, POLR3H, FYN, PPP3CB, FGF3, PLA2G12A, ICAM1, GNAI1, ATP6V1C1, MITF

Column: 12935_2022_2647_MOESM8_ESM.xlsx-Sheet1-Unnamed_68
Genes (69): TUBB8, RPL9, CD2, CDC42, TSHR, ACSL3, AZI2, H4C4, CLDN10, RAB11FIP5, IFNA10, PDE2A, FGF4, CCND3, KRAS, PLCG2, MAP2K2, RAC2, KLRC4, FGF17, TP53, CALM3, GNG10, UCKL1, CYCS, PSAPL1, UGT2B10, TGFB3, RHOA, PLCG1, PI4KB, INS, CAMK2A, PIK3R1, HDAC1, GRB2, AGPAT2, PIK3R3, FOS, SEMA3D, ESPL1, COX6C, MYH10, ITGB8, UQCRHL, ITGA6, PIAS4, PRKACG, PIK3CG, DVL2, MYL3, MASP2, CISH, CACNG4, ACVR1, HSPA1L, MAPK11, TLR2, PLA2G2D, UGT2B4, PLA2G4F, TSC2, ATP6V0C, PEX14, OR1D2, IL7, COX7A2, COX6B2, PRKCE

Column: 12935_2022_2647_MOESM8_ESM.xlsx-Sheet1-Unnamed_69
Genes (69): TCF7L1, PLD1, PPP1CC, NFYC, ACSL4, RPL13A, AGXT, CHP1, FGF1, RBSN, BMP4, SH3BP2, BCR, TNNT2, GNAI2, BCL2, IFNA13, CDK4, AIRE, IDUA, ANAPC10, CDC42, NFATC1, THBD, TUBA8, ACTN2, UGT2B7, FCGR2C, COX4I2, FOS, PTPN6, PDE1C, EPHB4, CXCR3, PLA2G2A, UGT2B17, ATP5F1A, PPP3CA, CAMK2B, CAMK2A, HSPA1B, HLA-DRB1, BAD, MAP2K2, UBE2J1, NLRX1, CLDN16, PLA2G2D, SORBS1, COX6C, PRKAA1, ITGA2, FGF16, POLR2J3, CALM3, PLA2G12A, ARPC2, CASK, CDC26, OR10A4, PRKCQ, WNT16, PIK3R1, GRIK1, ANAPC11, CXCR4, CSF2RA, SDHA, CD37

Column: 12935_2022_2647_MOESM8_ESM.xlsx-Sheet1-Unnamed_70
Genes (65): TRAF6, COX17, CALM3, IRAK4, ESAM, MYL2, CLDN8, PLCG2, COX7A2L, MAP2K2, GNG11, RAD21, ATP5F1B, IL9, IFNA14, PPP1CB, TTN, HDAC2, CD2, UGT2B15, DSP, TSHB, LYN, ADCY3, PDGFA, HSP90AA1, UGT2B4, PIK3R2, MAP2K1, CLDN23, FGF2, GNAI3, CAMK2B, RAC1, H4C12, RBM22, POLR1A, FBXO4, OR5B3, IRF7, DAAM1, CYBA, FGF10, CHKB, LAMC3, SLC2A4, CALML6, SLC25A5, HLA-DRA, IDS, PDGFRA, CSF3R, INPP5E, NFATC2, RPL7A, ITGA1, EPHB6, PRDX1, ADSS1, MAPK13, BID, E2F5, PIK3CG, NECTIN2, PIK3CA

Column: 12935_2022_2647_MOESM8_ESM.xlsx-Sheet1-Unnamed_71
Genes (60): TGFB1, CHD8, MAP2K1, LYN, OR7D2, HLA-DRB1, CLDN2, RPS26, PRKCD, SEMA4D, RNF125, ADCY4, PDGFB, ACTB, FGF11, NFATC1, BUB1B, PIK3CB, PLA2G12A, ATP5F1B, CAMK2D, MTOR, CLCF1, TGFB2, COX6B1, ADA, MACROH2A2, TUBA4A, COXFA4L2, CDH1, ATP6V0C, DES, BMP2, HSP90AB1, CD3D, IFNA16, ACTN4, HSPA2, PISD, POLR3B, COX5A, GNGT1, PTPN5, AGAP1, CBLC, SLC25A4, MADCAM1, UGT2B17, KIT, PTPRC, SV2B, PECR, IL7R, CACNA1D, PIK3CG, MAP2K2, ACTG1, TP53, NFYA, GRIK2

Column: 12935_2022_2647_MOESM8_ESM.xlsx-Sheet1-Unnamed_72
Genes (59): ITGA6, PRKCG, ATP5F1C, TCF7L1, TNC, CDC27, OR56B4, MAPK9, CGN, TRAF5, IL17B, MAPK1, ENTPD4, ADCY3, GALC, UBE2A, PLD2, RPS27, ENTPD8, IL12RB1, CX3CL1, IL4, RPS6KA2, DNM3, ACTN3, ANAPC11, PLA2G4A, ATP5PF, HLA-DRA, SDC2, GRIK3, COX6B1, SEMA4B, MAP2K7, NCSTN, CTNNA3, MKNK1, CAMK2G, ACVR1C, UGT2B15, ACSL1, FZD3, ITGA10, CD3E, MAPK3, PIK3CG, E2F3, FGF21, HSPA1A, PIK3R1, CACNG5, ADCY2, IQGAP1, NFYB, FAS, FRAT1, VAV3, H4C6, KIR2DS5

Column: 12935_2022_2647_MOESM8_ESM.xlsx-Sheet1-Unnamed_73
Genes (59): PCYT1B, RPS25, E2F4, CLDN6, ADCY2, MAPK10, PAK2, MAP2K3, CD38, DFFA, PRKACA, GNGT2, CACNG4, MARCKSL1, PEX11A, RCOR1, GRAP2, IL12B, COL11A1, TGFB3, IL1R2, CXCL12, FGF12, PIK3CA, H2AZ2, E2F2, PRKCQ, CDC27, FYN, ZMAT2, CACYBP, SOCS2, POLE2, RB1, DVL1, RAC1, RPS6KA3, ACTN1, UBB, ITPA, FOXO1, ADCY1, HLA-F, OCRL, OR13F1, TRAF3, PIK3R2, AGAP2, ACTN2, HRAS, GNPTG, SDC4, ATP5F1C, PAK1, GRIA4, NECTIN1, CASP9, RAC3, PIK3R1

Column: 12935_2022_2647_MOESM8_ESM.xlsx-Sheet1-Unnamed_74
Genes (55): CDC42, LAMC3, IL13, PRPF6, MAPK1, CD3G, ITGA8, PIK3R2, PIK3CB, CTSB, GRB2, TUBA1C, CCND2, ACTN3, ITGA2, MYL9, CCR10, ACOX1, SEMA4F, PLA2G5, OR13C4, PDGFRA, MYL11, PLCB2, ARFGAP1, POLR1C, GSN, GPAT2, H4C3, NEU1, PPP1CC, MAPK9, ATP6V1F, CUL1, CYCS, KIR3DL1, RPS29, ADCY4, GRID1, SKP2, XCL1, PRKACB, PIK3CA, IL5, SDC1, ADCY1, CBLC, MAGED1, SP1, UQCRHL, TGFB1, PDE8A, FASN, COX7B2, HUWE1

Column: 12935_2022_2647_MOESM8_ESM.xlsx-Sheet1-Unnamed_75
Genes (57): H4C11, MAPK11, PDE9A, CALML6, PHKG1, PRKN, PIK3R2, MAPK3, F11R, DFFB, IRF3, CDC25B, TRAF2, TYRP1, PIK3CG, CRK, M6PR, GAB2, RHOA, GRID2, TJP2, HLA-E, LCAT, FGF13, ITGA1, ECI2, PIK3CB, KIR3DL2, ITGB8, UBE2B, CACNA2D3, COX7B2, CYC1, CDK2, CUL1, TJP1, IL12RB2, CHP1, OR13C3, BMP7, GNAQ, POLE4, DHX16, RPLP1, COX8A, PPP1CC, ARAP1, CXCL5, TGM2, CD1B, MAPK13, OCLN, OSMR, NFATC2, CTNNB1, PLA2G12B, COL11A2

Column: 12935_2022_2647_MOESM8_ESM.xlsx-Sheet1-Unnamed_76
Genes (54): PIK3CA, PDE1B, OR2T11, TUBB1, PVR, RBX1, NFATC1, MC1R, U2AF1, CDC25C, ATP6V0A2, CALR, CHMP4B, PPP1CB, SLC25A6, IL11RA, CXCR4, SDHA, MAP2K2, H4C2, MAP2K1, GUSB, IKBKG, RRM1, CCNE2, PLA2G12B, XCR1, MAPK10, CACNG5, NOX1, SPHK2, HSP90AB1, HMMR, CRLS1, VAV3, MYL12B, CROT, BMP8B, MYH7, CDC34, ANPEP, PIK3CD, TTN, SMAD3, CLDN5, ADCY3, BAD, RPS27A, CASP8, CHP1, PI4KA, IL10, CASP3, WNT4

Column: 12935_2022_2647_MOESM8_ESM.xlsx-Sheet1-Unnamed_77
Genes (52): UBE2D1, MAP2K1, CBLC, TP53, ACSL3, LYN, MYH6, PTPRC, CLDN1, SMAD4, IL20, PRPF38A, ACTG1, CACNG4, CCND3, CXCL11, SDC2, MAPK8, CACNA1C, PIK3CB, INS, DCTN1, HLA-DRB1, MAPK11, CYCS, SRC, MAPK13, RPLP0, COX7C, ZFYVE9, CD1C, PRKACG, TGFBR2, AP3S2, ACTB, TSPO, OR13C8, CLDN19, CCNB2, IFNA17, HLA-DMB, PRKAR1A, RRM2, WNT10A, PPP1CA, IL12A, GPD2, NUDT9, HLA-DPA1, EPHB1, LAT, UQCRB

Column: 12935_2022_2647_MOESM8_ESM.xlsx-Sheet1-Unnamed_78
Genes (53): ITGA10, PIK3CD, UBA3, MAPK3, POLR2B, RPS28, POLR3D, CACNA1C, CASP7, IFNB1, RAC2, HLA-DPB1, PIK3R1, ATP1B4, CRKL, EPHA8, PLPP3, E2F3, GNG2, CD1D, CASP3, SDC4, INHBE, COX6A2, H4C8, BMP5, PRKAG1, IRF9, CDK6, GNAS, ATP6V0D1, ACAP2, RHOA, PDGFA, NECTIN2, PHKG2, GLA, OR2T4, ROCK2, RASGRP2, POLD1, HNRNPC, TRAF1, ACSL4, ANAPC2, SOS1, ARHGEF12, ITGA6, MAP2K1, FASLG, CPEB1, PLCB2, S1PR5

Column: 12935_2022_2647_MOESM8_ESM.xlsx-Sheet1-Unnamed_79
Genes (49): BMP6, MC3R, TFDP2, MAP2K7, GDA, DNAL1, PLCB1, PDGFB, PLA2G2A, CDC25A, PTEN, IFNAR1, PIK3R2, PIK3CD, PLEKHO2, COX6A1, CDH1, IFNA21, TGFB3, IFNA17, OR52B6, BAX, MPDZ, CD1E, HLA-DMA, PRKCI, COX6A2, EPHB3, MAPK1, HLA-DQA1, LIMK2, MAPK3, UBE2E1, NT5C3A, E2F2, DES, TGFBR1, ADCY2, DDX5, TCF7, RPS24, MAPK11, PRKAR2A, HRAS, VPS25, SLC25A5, GGA3, MYLK2, COL5A3

Column: 12935_2022_2647_MOESM8_ESM.xlsx-Sheet1-Unnamed_80
Genes (49): ACTN4, DHX8, MC2R, GAB1, POLD2, IFNA6, PDIA3, CALML3, PDGFRA, ANAPC2, MAPK13, CXCL10, PIAS2, LIMK1, ZFYVE16, RPS9, CXCL6, THBS3, EPHB2, GYS1, RAB22A, UQCRH, CSNK1A1L, CD1A, DPYS, PRKCI, CACNA1F, PRKDC, OR3A1, MYH7, IFNAR2, ITGA8, HRAS, PRKAR1B, PIK3CG, ITGA2, PLCB3, ATP6V0A2, POLR2A, RAP1A, COX6A1, PIK3CA, MAPK1, UBE2E2, MAP2K2, MAP2K7, HSP90B1, HLA-DRA, MAD2L2

Column: 12935_2022_2647_MOESM8_ESM.xlsx-Sheet1-Unnamed_81
Genes (49): UBE2D2, GYS2, PFN3, PIK3R3, H4C13, IKBKG, MYH6, MAP2K6, IFNA7, OR2AT4, TCF7L2, CCNE1, THBS3, PRKACA, MET, UQCRH, EFNA4, IL4, NECTIN1, GABRR2, EHD1, HLA-DQA2, PLCG1, DPYD, SYK, IFNA21, CACNA1S, PLA2G4A, ADCY1, FUCA1, UQCRFS1, ACTN4, COL6A6, MAD2L1, MAP2K5, PIK3CB, ITGA1, CLDN15, CCNB1, PRKCB, PLCB4, SLC25A4, EXOG, RSL24D1, TICAM2, POLE, MPL, COXFA4L2, HSPA6

Column: 12935_2022_2647_MOESM8_ESM.xlsx-Sheet1-Unnamed_82
Genes (47): ACE, PLA2G4D, CACNA1S, RPS23, HLA-DOA, POLR2D, IFNA8, INHBE, PIK3R1, PRKCG, TEC, PLCB3, IL1B, DHX38, IL4R, CCNE2, INPP5D, EFNA3, CCR9, TYMP, PLD1, UQCRFS1, TNF, UQCRC2, CCL27, MAP2K3, PLCG2, HLA-DQB1, ANAPC4, CDC20, RPS6KA2, IFNA6, GRIA3, TGFB3, THBS2, RAP1B, PDE6B, FGF23, ADCY4, CACNG5, PIK3CG, CD99, HRAS, PRKACB, NPC2, GNAL, H2BC11

Column: 12935_2022_2647_MOESM8_ESM.xlsx-Sheet1-Unnamed_83
Genes (49): MAPK1, INHBB, CCR2, OR4F15, PLD2, LIMK2, TRPV1, UQCRC1, TYROBP, SHC2, UMPS, ISY1, RPS8, LEPR, ACTN1, IL6, THBS2, GSK3B, MECOM, POLR2C, UBE2D3, PSME1, IL5, RAPGEF1, WNT1, HLA-DOB, PRKCA, CLDN22, PPP1CC, RAC2, AIFM1, ATP6V0D1, RYR3, PDE7A, PIK3R1, RALB, CACNG4, PIK3CD, PIK3R3, SDC1, IRAK1, TNC, GNAQ, CKS1B, ADCY4, MAPK9, SMAD2, ATP2B2, UQCRC2

Column: 12935_2022_2647_MOESM8_ESM.xlsx-Sheet1-Unnamed_84
Genes (48): PIK3CA, FADD, IFNA7, EFNB1, ATP2B3, HBEGF, IL5RA, RPS6KA3, PRKACG, DCN, THBS1, PRKCH, IFNA10, EP300, KLK3, CAV2, CD40, PSME2, CLDN10, ITCH, PIK3R2, PPP1CA, LIMK1, H4C5, RPS21, OR4F6, CCL25, PRPS1, GRB2, PRKACA, GRIA2, PLA2G5, PLCB4, XAB2, RALA, YWHAQ, UQCRC1, ARHGAP35, CBLB, ENTPD4, INHBC, RPS6KA1, NDUFB3, DNAL4, NTRK1, CCNB3, UCK2, HK3

Column: 12935_2022_2647_MOESM8_ESM.xlsx-Sheet1-Unnamed_85
Genes (47): PXN, UBE2Q1, CBL, CDC42, PLPP1, MAPK3, ICAM2, POLR3GL, MYL11, PRKACB, IL6, RPS7, WIF1, IFNLR1, GRB2, IFNA8, SDHD, GSK3B, PIK3R2, NDUFB3, GNAS, CAV1, PPP1CB, POLR1E, SLC25A31, SNRPG, MAPK13, H4C7, YWHAQ, ATF4, ATP2B4, HSP90AB1, OR1C1, GRIA1, PIK3R3, PIK3R1, NDUFB1, EFNA5, SGSH, PIK3CG, FGF18, CHEK2, FOXO1, MAPK10, IFNA13, THBS1, ACTG1

Column: 12935_2022_2647_MOESM8_ESM.xlsx-Sheet1-Unnamed_86
Genes (44): CASP9, TBK1, IFNA14, PIK3R2, ITK, MAP2K2, EFNB3, PIK3CB, NDUFB2, TK1, IFNA10, PIK3CG, RPL10L, CDC23, MAPK3, GNAI3, AP1M2, ANAPC10, WNT7A, MAP2K1, SNRPE, SH3GLB2, H2BW1, NDUFB1, ICAM3, CXCR3, CAV3, B2M, PLCG1, SDHB, PRKCD, PIK3R1, OR4C15, PRICKLE2, RAC1, INHBA, MYL12B, HLA-DRB1, MTNR1A, PAICS, MAPK7, GUCY1B1, PRKACG, CSF3R

Column: 12935_2022_2647_MOESM8_ESM.xlsx-Sheet1-Unnamed_87
Genes (45): CHP1, CCNE1, HLA-DRB1, OR1A2, SDHC, CLDN8, BIRC2, SNRPF, LAT, RAC3, PORCN, PARD6A, GNAS, IFNA13, WNT7B, GRB2, NDUFB2, PIK3R2, LEPR, PTPRF, PLPP2, NDUFA10, PLCG2, COL5A3, CD68, EP300, MAPK3, ITPR1, CSK, SOS1, NT5C1A, KITLG, TUBB6, RPL7, HLA-DRA, RCHY1, PLCB2, H2BC21, RPS6KA4, FGFR2, ITK, PIK3CA, PIP4K2A, F11R, NT5E

Column: 12935_2022_2647_MOESM8_ESM.xlsx-Sheet1-Unnamed_88
Genes (41): RHOA, CD63, GRB2, COX8A, HLA-DRA, DES, CCL4L2, CXCL9, GRIN2A, MTNR1B, OR4N4, NDUFA10, POLR2B, PLA2G1B, PRKCE, PLCZ1, WNT8A, NDUFAB1, CHMP6, MAP2K7, CLDN2, PIK3R1, EFNB2, IFNA16, TNFRSF19, SNRPD2, GSK3B, UBE2W, CTNNA2, GUCY1A1, PIK3CD, COX7B, ACTB, MAP2K1, APC, TUBB, ITPR2, MAPK7, IFNG, TLN1, TK2

Column: 12935_2022_2647_MOESM8_ESM.xlsx-Sheet1-Unnamed_89
Genes (40): GRIN2B, WWP1, BAD, MAPK1, SUFU, MAPK3, FOXO3, CXCR4, PIK3R2, AGTR1, RASSF5, LEP, POLR3A, NDUFAB1, PRKAG3, IL2, ARPC1A, MAP3K2, VTA1, ARHGEF12, CDKN2A, SNRPD3, AURKA, CLDN6, OR56B1, CLDN19, GRM5, MT-ND6, PIK3CB, ROCK2, FRAT2, MYH7, KIDINS220, VAV3, WNT8B, UPP1, ACTG2, IFNA14, RASA2, GLB1

Column: 12935_2022_2647_MOESM8_ESM.xlsx-Sheet1-Unnamed_90
Genes (38): CASP8, IL1R2, CD40LG, KIR2DL5A, TUBA3E, LEP, WNT2, RAC1, CDKN1C, COX7A1, NCF1, CLDN5, PRKCQ, OR2A1, MYH6, MOS, MC4R, ATP6V0E2, ABLIM2, PPIL2, ATP2B1, RO60, PRKACA, PRKG1, COL6A2, PPP2CB, HRAS, MAPK8IP2, CTNNB1, CTSF, PIAS4, PIK3CD, NDUFA9, ENTPD6, RNF41, PRKCG, SART1, RPTOR

Column: 12935_2022_2647_MOESM8_ESM.xlsx-Sheet1-Unnamed_91
Genes (36): WNT3, LAMC3, SYF2, PIK3CG, TRIM21, POLR2A, SOS1, MAPK9, RASGRF1, TLR3, IFNA16, DNAJC6, PLA2G1B, BCAR1, PPP1R3C, COX7C, MANBA, GABRD, SRGAP1, CLDN15, SMC3, RAC1, MAPK8, CALM3, CLDN1, PIK3R3, COL6A3, CLDN11, MT-ND5, ELOC, KIT, OR5I1, CDKN1B, COX7A2, ENTPD5, MT-ND6

Column: 12935_2022_2647_MOESM8_ESM.xlsx-Sheet1-Unnamed_92
Genes (35): PTK2B, PLCB1, CDK4, TLR4, PPP2CA, ENTPD3, RAPGEF1, IL26, ASAP1, NDUFA7, ARF6, ITPR1, H3C4, NDUFA9, CD70, MC5R, CRNKL1, CBLC, MAPK10, PRKCZ, COX6C, ICAM1, COL5A2, CDKN1A, OR2A12, MAN2B1, TMSB4Y, CLDN7, PRKACB, WNT5A, UBE3C, MAPK1, MAP2K5, EFNA2, SOS1

Column: 12935_2022_2647_MOESM8_ESM.xlsx-Sheet1-Unnamed_93
Genes (37): MAPK1, OR7D4, GABRE, ATP5F1B, CLDN22, PLCB3, GNB5, LYN, EGFR, CTNNB1, NDUFA8, NEO1, POLR2D, PPP2R1A, CHMP1B, MYL12B, CDKN2D, TRPC1, U2SURP, UBE2J1, TAB1, H3C1, ENTPD1, GIT1, COL6A1, MT-ND5, PSAP, RASA1, ADORA2A, PPP1R3A, IL19, TNFRSF11B, WNT3A, WNT16, PPP3CB, RASGRF2, RPS6KA1

Column: 12935_2022_2647_MOESM8_ESM.xlsx-Sheet1-Unnamed_94
Genes (37): DLG1, VAV3, PSD2, HNRNPA1, OR9A4, YWHAQ, UQCR11, TLR1, HLA-C, SLC25A31, ACTG1, GABRG1, RAMP3, LEPR, FGFR4, NT5C1B, ITPR2, NDUFA7, KIR2DL1, RPS6KB1, PLCG1, PRKACG, IL10, DVL3, AR, EFNA1, DCK, GRIN1, CLDN4, LAMA1, ANAPC11, CTNS, PLCB4, MSN, WNT6, H2BC18, CCNA1

Column: 12935_2022_2647_MOESM8_ESM.xlsx-Sheet1-Unnamed_95
Genes (36): CXCR6, RAC2, GRIN2A, FOS, DPYSL5, H3C8, RAMP1, CDKN2B, MMP14, HRAS, PRPF3, OR5C1, ITGA9, PPP2R1B, LIPA, IL10RA, PLCG2, HTRA2, RAB13, FZD10, DNAI2, PPP3CA, NT5C, POLR2C, CLDN3, PIK3R1, RPS6KB2, ARPC1A, GABRG2, PAK1, PLCB2, USP8, MAP2K6, ELOB, NDUFA8, HLA-B

Column: 12935_2022_2647_MOESM8_ESM.xlsx-Sheet1-Unnamed_96
Genes (37): KIR2DS4, NDUFA6, AP1S2, GABRG3, IFT57, SOS1, CDKN2C, GRM5, SRC, ADCY8, PLD1, RELT, HRAS, TLR2, AQR, H3C11, SEMA3A, PIK3CA, ACTB, GRIN2B, PIK3R2, PRKCZ, BAIAP2, MAPK8, PSD4, MAPK8IP3, OR4K14, ANAPC13, NME7, GNAI3, SAE1, CHAD, ACTA2, UQCR11, CREB3L2, DVL2, ESAM

Column: 12935_2022_2647_MOESM8_ESM.xlsx-Sheet1-Unnamed_97
Genes (36): RAMP2, PRPF4, IL10RB, IQGAP2, COX6B1, NDUFA6, CREB3L4, HLA-DMB, GABRP, FSHB, WWP1, TSC1, CD48, ADCY9, ADCY8, AK3, ROCK2, FZR1, OR1L6, BCR, PRDM4, PAK4, PIK3CB, RAC3, UBA2, AP1M1, CRK, MAP3K6, CTNNA2, H3C6, UNC5C, MOS, IRF5, NDUFV3, FZD5, LEP

Column: 12935_2022_2647_MOESM8_ESM.xlsx-Sheet1-Unnamed_98
Genes (36): PKMYT1, CXCL12, LAPTM4B, GRB2, TCF7L1, RYR1, MT-ND4, LHB, ITGA4, SMC3, CACNA1D, KIR2DS3, GABRR1, CASP3, RAP1A, EPOR, ADCY6, NRP1, IL19, ITPR1, PARD6G, MAPKAPK2, PIK3CD, POLR1H, NCKAP1, HLA-DMA, PPID, PIK3CG, H3C3, OR4L1, FZD3, NDUFV3, HLA-C, RHOBTB2, LSM3, PAX8

Column: 12935_2022_2647_MOESM8_ESM.xlsx-Sheet1-Unnamed_99
Genes (35): TJAP1, PLA2G2C, IFNGR2, AK7, ANAPC13, SF3B4, MITF, LTA, HLA-A, PPP1CC, MAP3K12, GABRB3, SDHD, H4C1, ADORA2B, VAV3, PIK3R3, BCL10, NAPSA, CDK2, BID, CUL5, PLCB1, IL6, CASP9, DKK1, CXCR4, GSK3B, CCR10, OR2M3, ITGA3, IL11, MAPK3, MT-ND4L, ATP6V1E2

Column: 12935_2022_2647_MOESM8_ESM.xlsx-Sheet1-Unnamed_100
Genes (35): ABI2, IL3RA, PPIH, IL4, IL10, PIK3R1, MAX, PSEN1, RAP1B, MT-ND2, ITGA2B, ATP5F1C, CDC26, HEXB, HLA-B, PPP1CA, GNB1, ADCY9, KEAP1, FZD2, FGFR3, ATF4, ADORA1, ADCY7, PCNA, CXXC4, MT-ND4, SPTAN1, OR2T12, ITPR2, SDHB, F11R, IL17A, LAT, RAC1

Column: 12935_2022_2647_MOESM8_ESM.xlsx-Sheet1-Unnamed_101
Genes (34): MT-ND4L, NTF4, PPP2R2A, IL18, F2, ADCY5, PRKCI, AP3S1, TTK, OR14C36, COX6B2, SYVN1, CASP8, FGFR1, PPP3CB, FYN, PLCD1, PDCD1, CLDN14, KIR2DL4, CALML6, DVL1, PPP1CB, ARAF, IRF7, IL3, CRKL, GRIN2C, SDHC, SLU7, MAPK1, ITGA7, H3C2, GABRB2

Column: 12935_2022_2647_MOESM8_ESM.xlsx-Sheet1-Unnamed_102
Genes (33): SSB, MT-ND3, GRIN2D, FOSL1, PIK3CA, RASA1, IRAK2, XCR1, BUD31, CXCR2, CYP4A22, PIK3R2, GMPS, MT-ND2, TNFRSF9, OR11H6, MAPK3, PPP3CA, SEMA5B, F2R, IL5, EP300, ULBP1, PKMYT1, CTNNB1, SUMF1, PRKCB, PRKN, TFAM, RARB, CLDN19, ITGA5, ADORA2A

Column: 12935_2022_2647_MOESM8_ESM.xlsx-Sheet1-Unnamed_103
Genes (32): PPP2R5A, PHF5A, HRAS, PTK2B, PKLR, CLDN9, ARHGEF6, COX4I2, CDK2, HAP1, PPP2R2B, COL5A1, COX6B2, GABRB1, NTF3, PTPRF, MCOLN1, H3C10, FOS, CUL1, NPR2, ADCY10, OR2T34, FGF14, IL2RG, SKP2, KIR2DS1, SH3GL3, ADCY7, FGF9, OSM, CACNA1C

Column: 12935_2022_2647_MOESM8_ESM.xlsx-Sheet1-Unnamed_104
Genes (32): MSN, RRAS, NOS1, PRKCA, PIK3CG, IL2RB, ULBP2, OR2T10, CCNE2, CXCR1, POLR3K, INSR, CLDN15, PPA1, PIAS2, MT-ND1, SRSF10, WNT10A, RARA, SEMA3B, AP1S1, IRAK1, CDC42, CDC26, COL4A6, COX7B, H3C15, FPR3, RPS6KA2, ITGA9, AVPR1A, GDF5
